Source: Rummagene, which extracts columns of genes from supplementary tables. Genes are given as human symbols even where the study used another organism, and not in the table's order.

Genes (19): APC, CDH1, CREBBP, EP300, MAP2K1, MAP3K7, MAPK3, SKIL, SMAD2, SMAD3, SMAD4, SMAD7, TAB1, TGFB1, TGFB2, TGFB3, TGFBR1, TGFBR2, ZFYVE9
Column: srep30217-s5.xls-TGFB-BIOCARTA_TGFB_PATHWAY
Caption: Supplementary Dataset 4

Genes (55): ARRB2, AXIN1, BAMBI, CAMK2A, CAV1, CCN2, CTNNB1, DAB2, DACT2, DAXX, DYNLRB1, EIF2A, FKBP1A, GRB2, ITCH, MAP3K7, NEDD4L, OCLN, PARD6A, PDPK1, PML, PPP1CA, PPP1R15A, PPP2CA, PPP2CB, PPP2R2A, RHOA, RNF111, RPS6KB1, SHC1, SKIL, SMAD2, SMAD3, SMAD4, SMAD7, SMURF1, SMURF2, SOS1, SPTBN1, STRAP, TAB1, TAB2, TGFB1, TGFB2, TGFB3, TGFBR1, TGFBR2, TGFBR3, TGFBRAP1, WWP1, XIAP, YAP1, YWHAE, ZFYVE16, ZFYVE9
Column: srep30217-s5.xls-TGFB-PID_TGFBR_PATHWAY
Caption: Supplementary Dataset 4

Genes (169): ACAA2, ACADVL, ACAT1, ACTA2, ACTG2, ADAM10, AK2, AKT1, ANO1, APLP2, ARL4A, ATP1A1, BASP1, BHLHE40, BMP1, BPGM, CA8, CALD1, CAP1, CAPG, CCN1, CCNK, CD14, CDC42EP5, CDH11, CDKN1A, CDKN2B, CEACAM1, CEMIP2, CHD4, CITED1, CLIC1, CLU, CNN1, CNN3, COL16A1, COL7A1, COL8A1, COMT, COPS2, COTL1, CP, CPD, CRIM1, CRK, CSNK2A1, CYB561, CYB5R3, CYC1, CYTH1, DKK3, DLAT, DNM2, DPYSL3, DUSP16, ECM1, EGLN1, EGR2, EHD1, EPAS1, EPB41L2, ETS1, ETS2, EXTL3, F2R, F3, FABP3, FABP5, FHL1, FMR1, FN1, FOXA1, FOXP1, FZD4, FZD6, G0S2, GALC, GALNT2, GALNT3, GFRA1, GJA1, GRB10, GSN, GUSB, HAS2, HDLBP, HES1, HK1, HSPG2, HTRA1, IER3, IER5, IL13RA1, ITGAV, JAG1, JPT1, KDR, KRT18, LASP1, LIPG, LPL, LTF, MAPK14, MAPK8, MARCKSL1, MEF2C, MFGE8, MMP14, MMP2, NET1, NFIB, NFIC, NOTCH4, NRIP1, OGFR, PCOLCE, PDGFC, PIAS3, PICALM, PLAT, PLOD2, PRKACB, PTK2B, PTPN14, PTPRK, QKI, RAB17, RAB5C, RAD23A, RPL27A, RPS6KA3, RUNX1, S100A6, SAT1, SERPINB5, SFPQ, SIAH2, SIRPA, SLC2A1, SMARCA1, SNTB2, SOCS2, SOX9, SPIN1, ST14, STAT5B, TAGLN, TGFBR1, TGIF1, TGM2, TIMP2, TJP2, TLE3, TNC, TNFAIP6, TNS1, TPM2, TPP2, TPSB2, TRA2B, TSC22D1, TUBA4A, UBE2D1, UTRN, VASN, VCAN, VEGFA, WEE1, WNT5A
Column: srep30217-s5.xls-TGFB-MCBRYAN_PUBERTAL_TGFB1_TARGETS_UP
Caption: Supplementary Dataset 4

Genes (62): ABCC3, ADM, ALDH1A1, APOC2, APOD, AREG, ARHGEF3, BCL3, BCL6, CD9, CDH1, CDH5, CHI3L1, CLDN4, CSN3, DAPK1, EDNRA, ERBB3, GATA3, GCLC, GZMA, HSPA1B, ID2, ID4, IDH1, IFIT3, JCHAIN, KITLG, KLF5, LCN2, LRP5, MBTPS1, MT2A, NFKB2, NHERF1, NID1, NID2, PDK4, PFN2, PHLDA1, PLPP2, PPP1R3C, PTGIS, PTN, PTTG1, PTX3, RAB27B, RBBP4, RBM5, RGS2, SFRP1, SFTPB, SFTPD, SLC12A2, SLPI, SOD2, SPINT2, TCF7, TNFAIP2, TYR, VAPB, VWF
Column: srep30217-s5.xls-TGFB-MCBRYAN_PUBERTAL_TGFB1_TARGETS_DN
Caption: Supplementary Dataset 4

Genes (106): AASS, ABCB8, ABCD1, ABHD2, ALDOC, ATF5, ATP6V0A2, BAG5, BUD31, CAPN9, CASP3, CCDC85B, CCL5, CCN6, CCNE1, CCNH, CCPG1, CELF2, CHORDC1, CNIH1, CNPY3, CORIN, CPSF4, CRABP2, CSF2RB, DAP3, DNAAF11, DVL3, EBP, EHMT2, EMILIN1, ERG28, ERLIN2, FARS2, FBXW10B, FEZ2, FSCN2, GCM2, GDNF, GFER, GMEB1, GPR75, GSR, GTF2H2, GTF3C4, HEMK2, HLA-A, HSF2BP, IL11, IL12A, IL9, ILF3, INSL6, ITGB7, KCNQ4, KIF4A, KPNA6, L1CAM, LPCAT3, LSM5, MAP2K1, MED14, MRPS31, MT3, NEU3, NRG1, NUDT21, NUP50, OSM, PDZK1IP1, PIGN, PKIG, PLP1, PMP22, PPP1R17, PRDX2, PRELID1, PTK7, PTPN22, PTPRH, PWP1, RAPGEF3, RASAL2, RGS17, RNF24, SEC22A, SEC23IP, SLC12A7, SLC22A7, SLC35B1, SLC6A11, SPON2, SRCAP, ST8SIA4, STRAP, SUPT16H, SYNGR4, TGM5, TIMELESS, TIMM8B, TINF2, TOPORS, VPS4A, WBP4, WIF1, YAF2
Column: srep30217-s5.xls-TGFB-JAZAG_TGFB1_SIGNALING_UP
Caption: Supplementary Dataset 4

Genes (34): ABO, ARID3B, ATP2B2, C5, CCL27, CD244, CLCN7, CSDE1, CWC27, EEF1A1, FGF6, FLRT1, GHRL, GLRX2, H2AC13, KCNMB1, LSR, MYL11, NAB2, OAZ3, P2RX6, PCF11, PCGF2, PLA1A, PSMC3, RNH1, SAP18, SERPINF2, SIGMAR1, STOML2, SUFU, TOP2A, USP25, ZBTB14
Column: srep30217-s5.xls-TGFB-JAZAG_TGFB1_SIGNALING_DN
Caption: Supplementary Dataset 4

Genes (121): ABCE1, ABRACL, ACTG1, ACTN1, ACTR3, ADISSP, ANXA2, ARHGAP26, BAG2, BAZ1A, BCAT1, BHLHE40, BMP1, BTBD10, C16orf89, CACYBP, CCN2, CCT2, CCT3, CCT8, CD44, CDC34, CDK17, CHD3, COQ10B, CTU2, CYCS, CYP1B1, DDX21, DLAT, DPY19L1, EEF1E1, EIF2B3, EIF2S1, EIF2S2, EIF3A, EIF3B, EIF4G1, EIF5, EIF5A, ESD, EXT1, FBLN2, FLNB, GADD45G, GCSH, GEMIN6, GJB3, GNL3, GTF2F2, GTPBP4, HMGA2, HSPA9, HSPD1, HSPE1, HSPH1, IDH3A, IPO5, JADE1, KLF6, KPNB1, LMLN, LRP8, LYAR, MAK16, MMP14, MPHOSPH6, MRTO4, MSN, MYBBP1A, MYC, NAA15, NAA25, NAE1, NIN, NIP7, NOLC1, NSUN2, NUAK1, PELO, PHGDH, PLK2, PMEPA1, PPA1, PPRC1, PREP, PTK2, PUM3, RCC1, REPS2, RPF2, RRM2, RSL1D1, RWDD1, SALL1, SET, SHMT2, SLC20A1, SLC25A6, SLC8A1, SLTM, SNX7, SRM, SYNCRIP, TCP1, TIMM23, TIMP1, TNFRSF12A, TNFRSF9, TOMM20, TOMM70, TPM4, UCHL3, USP10, UTP18, WDR75, WDR77, YBX3, ZC3H15, ZMIZ1, ZYX
Column: srep30217-s5.xls-TGFB-KARLSSON_TGFB1_TARGETS_UP
Caption: Supplementary Dataset 4

Genes (205): ACAA2, ACBD4, ACTN1, ADAM10, ADD3, ADIPOR2, ADO, AGAP1, ALAD, ALCAM, ANAPC1, AP3B1, APPL2, ARID5B, ARMCX1, ARNT, ATP5IF1, ATP6V1F, AZI2, B3GAT1, BBX, BEND4, BET1L, BLOC1S1, BNIP3L, BSG, C4B, CCDC80, CCNI, CCNL2, CD2AP, CDKN2C, CELF2, CNTNAP1, COL6A1, COPZ2, CRIP1, CST3, CTDSP2, CTNNBIP1, CTSA, CTSB, CTSZ, CXADR, DAB2, DAG1, DBI, DCAF8, DCN, DCTN6, DENND4C, DNAJA1, DNMT3A, DUSP18, DUSP8, EFNA5, EMC2, ENPP4, EPHX1, EZR, F11R, FAM234A, FTH1, FUT8, GAA, GABARAP, GABARAPL1, GAS1, GATA6, GDI1, GLUL, GOLM1, GPM6A, GRINA, GRN, GSN, GSTA4, GSTM1, GSTM5, H1-0, H2AZ2, H3-3A, HBP1, HLA-C, HMGN2, IAH1, ID1, ID2, ID3, IFITM2, IGFBP4, ILDR2, ING4, ITM2B, KCNC4, KCND3, KMT2E, LAMA5, LAMP2, LEPROT, LY6E, MAF1, MAGED1, MAN2B1, MAOA, MAT2B, MET, MGAT3, MGST1, MLLT6, MMD, MSH5, MTUS1, MXD4, NBR1, NDFIP1, NDRG2, NET1, NFIA, NHERF1, NID2, NLGN2, NME1, NOD1, NPC2, NREP, NUDT14, OGA, OSBPL9, PAIP2, PARD6B, PCNA, PDGFRA, PIK3R1, PKHD1L1, PLAT, PLXNB2, PNRC1, POLR2A, PSME2, PTPN13, PTPRF, RASL11A, RGS8, RIN2, RNF11, RSRP1, S100PBP, SCHIP1, SCP2, SERINC3, SESN1, SFRP2, SH3BGRL, SHROOM3, SIKE1, SLC10A6, SLC12A9, SLC16A1, SLC39A10, SLC44A1, SLC48A1, SLIT3, SMARCA2, SMPDL3B, SPTSSA, SSX2IP, STARD4, STAT3, STMN1, SUPT6H, SYNE2, SYT11, TBC1D2B, TBCEL, TECR, TGM2, TLCD3A, TLE5, TMBIM6, TMC5, TMEM132A, TMEM176B, TMEM59, TMEM98, TNIP1, TNRC6B, TPI1, TPMT, TRIM24, TWSG1, TXNDC12, UPF3B, USP25, VAMP8, WARS1, WBP2, WT1, WWTR1, XIAP, ZBTB20, ZFP36L1, ZNF185, ZNF395, ZNF780B
Column: srep30217-s5.xls-TGFB-KARLSSON_TGFB1_TARGETS_DN
Caption: Supplementary Dataset 4

Genes (54): ACVR1, APC, ARID4B, BCAR3, BMP2, BMPR1A, BMPR2, CDH1, CDK9, CDKN1C, CTNNB1, ENG, FKBP1A, FNTA, FURIN, HDAC1, HIPK2, ID1, ID2, ID3, IFNGR2, JUNB, KLF10, LEFTY2, LTBP2, MAP3K7, NCOR2, NOG, PMEPA1, PPM1A, PPP1CA, PPP1R15A, RAB31, RHOA, SERPINE1, SKI, SKIL, SLC20A1, SMAD1, SMAD3, SMAD6, SMAD7, SMURF1, SMURF2, SPTBN1, TGFB1, TGFBR1, TGIF1, THBS1, TJP1, TRIM33, UBE2D3, WWTR1, XIAP
Column: srep30217-s5.xls-TGFB-HALLMARK_TGF_BETA_SIGNALING
Caption: Supplementary Dataset 4

Genes (17): ALDH1A2, ALDH8A1, BBOX1, CYP27B1, DHRS3, DHRS9, ME1, PGD, PGLS, RBP2, RDH11, RDH12, RETSAT, RLBP1, RXRA, THTPA, TKTL1
Column: srep30217-s5.xls-VD_metabolism-VITAMIN_METABOLIC_PROCESS
Caption: Supplementary Dataset 4

Genes (50): AASDHPPT, ACP5, COASY, CYB5A, CYB5R3, DHFR, ENPP1, FASN, FLAD1, FPGS, GPHN, GSTO1, GSTO2, MOCOS, MOCS1, MOCS2, MOCS3, MTHFD1, MTHFR, NADK, NADSYN1, NAMPT, NFS1, NMNAT1, NMNAT2, NMNAT3, PANK1, PANK2, PANK3, PANK4, PDXK, PNPO, PPCDC, PPCS, QPRT, RFK, SHMT1, SLC19A1, SLC19A2, SLC19A3, SLC23A1, SLC23A2, SLC25A16, SLC25A32, SLC2A1, SLC2A3, SLC46A1, SLC5A6, THTPA, TPK1
Column: srep30217-s5.xls-VD_metabolism-REACTOME_METABOLISM_OF_VITAMINS_AND_COFACTORS
Caption: Supplementary Dataset 4

Genes (31): ALB, AVP, SLC27A1, SLC27A4, SLC27A6, SLC28A1, SLC28A2, SLC28A3, SLC29A1, SLC29A2, SLC29A3, SLC29A4, SLC33A1, SLC35A1, SLC35A2, SLC35A3, SLC35B2, SLC35B4, SLC35C1, SLC35D1, SLC35D2, SLC5A6, SLCO1A2, SLCO1B1, SLCO1B3, SLCO1C1, SLCO2A1, SLCO2B1, SLCO3A1, SLCO4A1, SLCO4C1
Column: srep30217-s5.xls-VD_metabolism-REACTOME_TRANSPORT_OF_VITAMINS_NUCLEOSIDES_AND_RELATED_MOLECULES
Caption: Supplementary Dataset 4

Genes (82): ACACA, ADARB1, AREG, ARHGEF28, ARHGEF7, ATP2B1, BGLAP, BMPR1B, C3orf49, CA9, CADM1, CCNL1, CDK17, CLCA2, CLDN1, CNGA3, CP, CR1, CRADD, CTBP2, CUL3, CYLC1, CYP24A1, DHX9, DIO2, DNAH17, DNAJC3, DOCK1, EPHA4, ERVW-1, EVA1C, FHL2, G6PD, GNB1, HACD2, IFIT1, IFNA7, IFNGR1, IL17C, ITGA2, KLK6, LIG4, LXN, MCC, OSCP1, P2RX2, PAXBP1, PDE3B, PDE4B, PDGFD, PLCL2, PNMT, PRDM1, RBMS1, RPS27, S100A7, SEC31A, SGPP2, SH3TC1, SLC1A3, SLC26A2, SLC44A5, SLC45A4, SLC4A7, SMOC1, SNTB2, SOCS3, STC1, STK4, STMN3, STRN, TGIF1, TM7SF2, TM9SF3, TRIB2, TSPAN5, TTC39C, VTN, WDFY1, WLS, ZBED1, ZNF606
Column: srep30217-s5.xls-VD_metabolism-STAMBOLSKY_RESPONSE_TO_VITAMIN_D3_UP
Caption: Supplementary Dataset 4

Genes (24): ATP6V0A4, C6orf52, CABYR, CDS2, CKLF, COL5A1, DAPK1, EFS, FBXO32, HBA2, HMGN4, KAT2B, KLHL27, MAML2, MEAF6, NAALADL2, NRF1, NUP54, PIGR, RPL10L, SEMA3F, SLC38A9, TXNIP, ZNF232
Column: srep30217-s5.xls-VD_metabolism-STAMBOLSKY_RESPONSE_TO_VITAMIN_D3_DN
Caption: Supplementary Dataset 4

Genes (12): CARM1, CREBBP, EP300, HDAC1, KAT2B, MED1, NCOA1, NCOA2, NCOA3, NCOR1, RXRA, TSC2
Column: srep30217-s5.xls-VD_metabolism-BIOCARTA_VDR_PATHWAY
Caption: Supplementary Dataset 4

Genes (26): ABCA1, BCL2, FAM120B, MED1, NCOA1, NCOR2, NR1H2, NR1H3, NR1H4, NR4A1, PPARA, PPARD, PPARG, RARA, RARB, RARG, RPS6KB1, RXRA, RXRB, RXRG, SREBF1, TGFB1, THRA, THRB, TNF, VDR
Column: srep30217-s5.xls-VD_metabolism-PID_RXR_VDR_PATHWAY
Caption: Supplementary Dataset 4

Genes (220): AAMP, ADGRG3, ADGRL1, ADRA2C, ADRB1, AGAP2, AJUBA, AKT2, AP1B1, ARHGAP8, ARHGEF15, ARHGEF2, ARID1A, ASXL1, ATF7, ATOSB, ATP1A2, ATXN7L2, BAHD1, BCAM, BCL11B, BHLHE40, BHLHE41, BMF, CALM1, CASKIN2, CCER1, CCT7, CD5L, CDC50A, CERS1, CHD2, CHMP2B, CHRM1, CLDN15, CTCF, CXCL14, CXXC4, CYP24A1, DACT3, DCHS1, DHH, DHX30, DLX3, DUOX2, DUOXA2, EBF1, EFNB3, EGLN2, EIF4E, EIF4G2, EIF5A, EMSY, ENSA, ERRFI1, FBRS, FBXL19, FBXO36, FGF9, FGFR2, FKBP2, FLI1, FOS, FOXB1, FOXJ2, FSCN3, FURIN, GDF1, GGA1, GPR173, GPR4, GREM1, GRID2, GRK5, GRM3, GSK3B, GTF2A1, HAS1, HES7, HIF3A, HNRNPUL1, HOXA2, HOXA3, HOXB7, HOXB8, HOXC5, HOXD9, HRK, IL11, INHA, JAKMIP3, JUND, KAT5, KCNB1, KCND1, KCNIP2, KLHL41, KLK13, KRT13, LAG3, LCOR, LIF, LIN28A, LMO1, LMO4, LRP1, MAZ, MECOM, MED26, MEIS2, MMP14, MORF4L1, MPC2, MSI1, NCAM1, NCOA6, NDUFA6, NEUROD2, NHLH1, NLGN3, NLK, NR2F1, NR4A3, NRGN, NTRK1, NTRK3, NUFIP2, NUMBL, NXPE3, ORAI1, PAGR1, PAN2, PATL1, PAX8, PBX1, PCBP2, PCDH7, PHF12, PICALM, PLCB3, PLXDC2, PLXNB3, PNKD, POGK, POGZ, POLG, POU2F1, POU4F3, PPIE, PPM1J, PRADC1, PRIMA1, PRKAG1, PRKCH, PRKCI, PROX1, PRRT2, PRX, PTCH1, PTK7, PTMS, PTPN22, R3HDM2, RAB6B, RALGPS2, RARB, RARG, RBBP6, RBM26, RCL1, RFX5, RRBP1, SATB1, SEC63, SH3KBP1, SHFL, SHOX2, SIN3A, SKIDA1, SLC12A5, SLC2A4, SLITRK5, SMARCA5, SOX10, SOX15, SRF, SSBP3, STAG2, STC1, TBR1, TBX2, TCF15, TFAP2D, TGFB1, TGFB3, THRA, TIMP3, TLCD3B, TLE3, TMEM39A, TPT1, TRERF1, TRPS1, TSC22D3, TSEN54, TXNDC12, VEGFA, VEZF1, WNT11, XPO1, XPO7, YWHAG, ZBTB18, ZBTB7A, ZBTB9, ZNF362, ZNF385A, ZNF436, ZNF513, ZNF688
Column: srep30217-s5.xls-VD_metabolism-V_VDR_Q3
Caption: Supplementary Dataset 4

Genes (149): APC, APC2, AXIN1, AXIN2, BTRC, CACYBP, CAMK2A, CAMK2B, CAMK2D, CAMK2G, CCND1, CCND2, CCND3, CER1, CHD8, CHP2, CREBBP, CSNK1A1, CSNK1A1L, CSNK1E, CSNK2A1, CSNK2A2, CSNK2B, CTBP1, CTBP2, CTNNB1, CTNNBIP1, CUL1, CXXC4, DAAM1, DAAM2, DKK1, DKK2, DKK4, DVL1, DVL2, DVL3, EP300, FBXW11, FOSL1, FRAT1, FRAT2, FZD1, FZD10, FZD2, FZD3, FZD4, FZD5, FZD6, FZD7, FZD8, FZD9, GSK3B, JUN, LEF1, LRP5, LRP6, MAP3K7, MAPK10, MAPK8, MAPK9, MMP7, MYC, NFAT5, NFATC1, NFATC2, NFATC3, NFATC4, NKD1, NKD2, NLK, PLCB1, PLCB2, PLCB3, PLCB4, PORCN, PPARD, PPP2CA, PPP2CB, PPP2R1A, PPP2R1B, PPP2R5A, PPP2R5B, PPP2R5C, PPP2R5D, PPP2R5E, PPP3CA, PPP3CB, PPP3CC, PPP3R1, PPP3R2, PRICKLE1, PRICKLE2, PRKACA, PRKACB, PRKACG, PRKCA, PRKCB, PRKCG, PRKX, PSEN1, RAC1, RAC2, RAC3, RBX1, RHOA, ROCK1, ROCK2, RUVBL1, SENP2, SFRP1, SFRP2, SFRP4, SFRP5, SIAH1, SKP1, SMAD2, SMAD3, SMAD4, SOX17, TBL1X, TBL1XR1, TBL1Y, TCF7, TCF7L1, TCF7L2, TP53, VANGL1, VANGL2, WIF1, WNT1, WNT10A, WNT10B, WNT11, WNT16, WNT2, WNT2B, WNT3, WNT3A, WNT4, WNT5A, WNT5B, WNT6, WNT7A, WNT7B, WNT8A, WNT8B, WNT9A, WNT9B
Column: srep30217-s5.xls-wnt-KEGG_WNT_SIGNALING_PATHWAY
Caption: Supplementary Dataset 4

Genes (26): APC, AXIN1, BTRC, CCND1, CREBBP, CSNK1A1, CSNK1D, CSNK2A1, CTBP1, CTNNB1, DVL1, FRAT1, FZD1, GSK3B, HDAC1, LEF1, MAP3K7, MYC, NLK, PPARD, PPP2CA, SMAD4, TAB1, TLE1, WIF1, WNT1
Column: srep30217-s5.xls-wnt-BIOCARTA_WNT_PATHWAY
Caption: Supplementary Dataset 4

Genes (89): ACTB, APC, AXIN1, B2M, BCL9, BTRC, CCN4, CCND1, CCND2, CCND3, CSNK1A1, CSNK1D, CSNK1G1, CSNK2A1, CTBP1, CTBP2, CTNNB1, CTNNBIP1, CXXC4, DAAM1, DIXDC1, DKK1, DVL1, DVL2, EP300, FBXW11, FBXW2, FBXW4, FGF4, FOSL1, FOXN1, FRAT1, FRZB, FSHB, FZD1, FZD2, FZD3, FZD4, FZD5, FZD6, FZD7, FZD8, GAPDH, GSK3A, GSK3B, HPRT1, JUN, KREMEN1, LEF1, LRP5, LRP6, MYC, NHERF1, NKD1, NLK, PITX2, PORCN, PPP2CA, PPP2R1A, PYGO1, RHOU, RPL13A, SENP2, SFRP1, SFRP4, SOX17, TBXT, TCF7, TCF7L1, TLE1, TLE2, TLE5, WIF1, WNT1, WNT10A, WNT11, WNT16, WNT2, WNT2B, WNT3, WNT3A, WNT4, WNT5A, WNT5B, WNT6, WNT7A, WNT7B, WNT8A, WNT9A
Column: srep30217-s5.xls-wnt-WNT_SIGNALING
Caption: Supplementary Dataset 4

Genes (34): AKT1, AKT2, AKT3, ANKRD6, APC, AXIN1, AXIN2, CBY1, CER1, CSNK1A1, CTNNB1, CXXC4, DACT1, DKK1, DKK2, DKK3, DKK4, DVL1, FRAT1, FSTL1, GSK3A, GSK3B, LRP1, MVP, NKD1, NKD2, PIN1, PSEN1, PTPRA, RPSA, SENP2, SFRP1, TSHB, WIF1
Column: srep30217-s5.xls-wnt-ST_WNT_BETA_CATENIN_PATHWAY
Caption: Supplementary Dataset 4

Genes (32): ARRB2, CAMK2A, CDC42, CHD7, CSNK1A1, CTHRC1, DAAM1, DVL1, DVL2, DVL3, FLNA, FZD2, FZD5, FZD6, FZD7, MAP3K7, MAPK10, MAPK8, MAPK9, NFATC2, NLK, PPARG, PRKCZ, RAC1, RHOA, ROCK1, ROR2, SETDB1, TAB1, TAB2, WNT5A, YES1
Column: srep30217-s5.xls-wnt-PID_WNT_NONCANONICAL_PATHWAY
Caption: Supplementary Dataset 4

Genes (20): APC, AXIN1, CAV1, CSNK1G1, CTNNB1, CUL3, DVL1, DVL2, DVL3, FZD5, GSK3A, GSK3B, KLHL12, LRP6, NKD2, PI4K2A, PIP5K1B, PPP2R5A, RANBP3, WNT3A
Column: srep30217-s5.xls-wnt-PID_WNT_CANONICAL_PATHWAY
Caption: Supplementary Dataset 4

Genes (63): AMER1, APC, AXIN1, BTRC, CSNK1A1, CTNNB1, CUL1, FRAT1, FRAT2, PPP2CA, PPP2CB, PPP2R1A, PPP2R1B, PPP2R5A, PPP2R5B, PPP2R5C, PPP2R5D, PPP2R5E, PSMA1, PSMA2, PSMA3, PSMA4, PSMA5, PSMA6, PSMA7, PSMA8, PSMB1, PSMB10, PSMB2, PSMB3, PSMB4, PSMB5, PSMB6, PSMB7, PSMB8, PSMB9, PSMC1, PSMC2, PSMC3, PSMC4, PSMC5, PSMC6, PSMD1, PSMD10, PSMD11, PSMD12, PSMD13, PSMD14, PSMD2, PSMD3, PSMD4, PSMD5, PSMD6, PSMD7, PSMD8, PSMD9, PSME1, PSME2, PSME4, PSMF1, RPS27A, SKP1, UBA52
Column: srep30217-s5.xls-wnt-REACTOME_SIGNALING_BY_WNT
Caption: Supplementary Dataset 4

Genes (21): CCND1, CITED2, CSTF1, EDNRB, EIF3J, GJA1, GSTM3, GYPC, ID2, ING1, MSX2, NCOA3, NSMAF, RPL27A, SLC2A1, SNRPA1, SRP19, TLE1, TNFRSF11B, UBE2D2, VCAN
Column: srep30217-s5.xls-wnt-WILLERT_WNT_SIGNALING
Caption: Supplementary Dataset 4

Genes (42): ADAM17, AXIN1, AXIN2, CCND2, CSNK1E, CTNNB1, CUL1, DKK1, DKK4, DLL1, DVL2, FRAT1, FZD1, FZD8, GNAI1, HDAC11, HDAC2, HDAC5, HEY1, HEY2, JAG1, JAG2, KAT2A, LEF1, MAML1, MYC, NCOR2, NCSTN, NKD1, NOTCH1, NOTCH4, NUMB, PPARD, PSEN2, PTCH1, RBPJ, SKP2, TCF7, TP53, WNT1, WNT5B, WNT6
Column: srep30217-s5.xls-wnt-HALLMARK_WNT_BETA_CATENIN_SIGNALING
Caption: Supplementary Dataset 4

Genes (481): AAAS, ABCB1, ABCC3, ABL1, ABLIM1, ACKR4, ADAM19, ADCY9, ADIPOQ, AGR2, AKT1, ALB, ALDH1A2, ALOX5, ALPI, ALPL, ANGPT2, ANKRD2, ANLN, ANXA2, APOA1, APP, AR, AREG, ARHGEF3, ATG5, ATM, ATP2B1, BAG1, BAK1, BAX, BCL2, BCL2L1, BCL3, BECN1, BGLAP, BIRC2, BIRC5, BMP7, BNIP2, BRCA1, BUB1B, C3, CA11, CA2, CACNA1C, CACNA1D, CALB1, CALCA, CALCB, CALCR, CAMP, CASP10, CASP3, CASP7, CASP8, CASP9, CASR, CAT, CAVIN1, CCL18, CCL20, CCN1, CCNA1, CCNA2, CCNB1, CCNC, CCND1, CCND3, CCNE1, CCR8, CD14, CD40, CDC20, CDC45, CDC6, CDCA5, CDCA8, CDH1, CDH3, CDK1, CDK2, CDK4, CDK5R1, CDKN1A, CDKN1B, CDT1, CEBPA, CEBPB, CEBPD, CELSR3, CENPA, CENPH, CENPM, CENPQ, CES1, CFD, CHAF1A, CHAF1B, CHGA, CHTF18, CISH, CKM, COL4A1, COL4A2, CPOX, CREB1, CREM, CSE1L, CSF1, CSF1R, CSF2, CTH, CTNNB1, CTSK, CXCL10, CXCL2, CXCL3, CXCL6, CXCL8, CYCS, CYP19A1, CYP1A1, CYP24A1, CYP27B1, CYP2B6, CYP2C9, CYP3A4, CYP3A7, CYP46A1, DCSTAMP, DCTPP1, DECR1, DIRAS3, DNASE1L3, DOK5, DUSP1, DUSP10, ECT2, EDN1, EGFR, EGR1, ENPEP, EP300, EPB41, EPHB2, ERBB2, ERBB3, ERRFI1, ESPL1, ESR1, ETS1, ETV5, EXO1, EXOSC8, EZH2, F3, FABP4, FAM107A, FAS, FASN, FBN1, FBN2, FBXL2, FCER2, FDX1, FECH, FEN1, FGF23, FGFR3, FGG, FIGNL1, FLG, FN1, FOS, FOXA2, FOXM1, FOXP3, G6PD, GADD45A, GADD45G, GAPDH, GATA3, GATA6, GC, GDPD5, GEM, GHR, GIT1, GNAI2, GRK5, GTF2B, H2AZ1, HBEGF, HDAC1, HDAC2, HDAC3, HDAC4, HES1, HNRNPC, HOXB4, HPGD, HSD17B1, HSD17B2, HSD17B4, HSPD1, ID1, ID2, IDH1, IER3, IFI44L, IFITM1, IFNG, IGF1, IGF1R, IGFBP3, IGFBP5, IL10, IL10RA, IL12A, IL12B, IL17A, IL17F, IL18, IL1A, IL1B, IL1RN, IL2, IL22, IL23R, IL2RA, IL4, IL5, IL6, INCENP, INS, IRF4, IRF7, ISG15, ITGA4, ITGAM, ITGAX, ITGB7, JAK2, JUN, KCNH1, KCTD12, KIF20A, KIF22, KIF23, KL, KLF4, KLK10, KLK13, KLK3, KLK5, KLK6, KLK7, KLK8, KPNA2, KRT23, KRT6A, KSR2, LBH, LCN2, LEP, LGALS1, LIG1, LILRB4, LPAR1, LPL, LRRC17, LSM3, LTBP1, LTF, LYN, MAD2L1, MAF, MAL, MAPK1, MAPK3, MAPK7, MAPK8, MCL1, MCM2, MCM3, MCM4, MCM5, MCM7, MED1, MELK, MMP1, MMS22L, MRC1, MTRES1, MYC, MYD88, MYF5, MYH8, MYOG, MYT1, NASP, NCAM1, NCAPD2, NCOA1, NCOA2, NCOA3, NCOA6, NCOR1, NDC1, NDUFV2, NEDD9, NEK2, NFATC1, NFKB1, NFKBIA, NGF, NHERF1, NKX2-1, NOX1, NOX4, NPHS1, NPPA, NRIP1, NRM, NUP37, NUP43, NUP93, NUPR1, NUSAP1, OCLN, ODC1, OLFML2A, OSCAR, OSTN, P3H2, PADI1, PADI2, PADI3, PALMD, PARP1, PBK, PCLAF, PCNA, PDCD4, PDE9A, PDLIM2, PGAM5, PGR, PHEX, PLCG1, PLD1, PMEPA1, POLE, POLE2, POU1F1, PPARG, PPP1CA, PRC1, PRIM1, PRKCA, PRKCD, PRL, PTEN, PTGER2, PTGFR, PTGS2, PTH, PTH1R, PTHLH, PTPRR, RAB38, RACGAP1, RAD50, RAD51, RAD51AP1, RARRES1, RB1, RBPMS, REL, RELA, REN, RFC3, RGCC, RNF144A, RORC, RPA2, RRM2, RSAD2, RUNX1T1, RUNX2, RXRA, S100A8, S100A9, S100G, S1PR2, SERPINA1, SERPINB1, SERPINB6, SERPINB7, SERPINB9, SKP2, SLC13A1, SLC2A4, SLC34A1, SLC34A3, SLC7A7, SLC8A1, SMAD3, SMAD7, SMC2, SOAT1, SOCS3, SOD1, SPAG5, SPP1, SPRY2, SRC, SREBF1, STAT1, STMN1, STXBP6, SULF1, SULT1C2, SULT2A1, SUV39H1, SYK, TACC3, TAGLN2, TBX21, TCF19, TERT, TGFA, TGFB1, TGFB2, TGM1, TGM2, THBD, THBS1, THEM4, THRA, TIMM50, TJP1, TJP2, TK1, TLK1, TLR2, TLR3, TLR4, TLR7, TLR8, TMEM100, TNF, TNFAIP3, TNFRSF10B, TNFRSF10D, TNFRSF11B, TNFSF10, TNFSF11, TP53, TP73, TPH2, TPX2, TRPV5, TRPV6, TSHR, TSKU, TSLP, TXN, TXNIP, UCP2, UMPS, VCL, VDR, VEGFA, VTCN1, WEE1, WNT11, WSB1, XIAP, XPO1
Column: srep30217-s5.xls-VD_related_genes-Â_2000-2016_QIAGEN_All_rights_reserved
Caption: Supplementary Dataset 4

Paper: PMC4960540
